Gene lists read by software from the paper's tables and supplementary files (Rummagene). Names were converted to human gene symbols, whatever the organism studied; row order is not kept.

Genes (5): PLAT ZC3H12D PACC1 ASAH1 TF
Column: foods-10-00653.nxml--Response
Caption: terms (RSM ST), statistical parameters measuring the predictive ability of models are presented in **Table 2**  Comparison of optimization and prediction capabilities of response surface methodology (RSM) and ANN for the extraction of total phenolic compounds (TPC), total flavonoids (TF), total flavanols (TFL), total proanthocyanidins (PAC), total phenolic acids (TPA), total o-diphenols (TOD), and the in vitro antioxidant capacity (AC). R2: the coefficient of determination; AAD: absolute average deviationTPCRSM STANNTFTFLPACTPATODAC

Paper: PMC8003551
